Paper: PMC6883692
Source: Rummagene, which extracts columns of genes from supplementary tables. Genes are given as human symbols even where the study used another organism, and not in the table's order.

Column: 40246_2019_Article_247.nxml--Gene
Caption: terms for immune response, response to type I interferon, or response to interferon-γ (Fig. **2**)  Immune/interferon response genes associated with CES-D depression scores ≥ 16 in logistic regression models adjusted for HIV status and tobacco smokingOR (95% CI)IFI35IFNAR1OAS1OAS2PGM2PSMD1STAT1SP100
Genes (8): IFI35, IFNAR1, OAS1, OAS2, PGM2, PSMD1, SP100, STAT1
